Paper: PMC12365156
Gene lists read by software from the paper's tables and supplementary files (Rummagene). Names were converted to human gene symbols, whatever the organism studied; row order is not kept.

Column: 41398_2025_Article_3499.nxml-Table_4-Gene
Genes (6): ABCG2 APOA5 CRTAC1 GCNT4 MAST2 ZPR1

Column: 41398_2025_3499_MOESM1_ESM.xlsx-Table_S4-Unnamed_5
Genes (8): APOE CD34 CDCA7 DDX1 MBL2 MZT1 RDH14 SIPA1L2

Column: 41398_2025_3499_MOESM1_ESM.xlsx-Table_S6-Unnamed_4
Genes (9): AMPH BICD1 C1R CDH23 CSMD1 FOXN3 GADL1 LRCOL1 RAB38

Column: 41398_2025_3499_MOESM1_ESM.xlsx-Table_S6-Unnamed_5
Genes (16): AMPH BBX BICD1 C10orf105 C1R CSMD1 FOXN3 GADL1 IVNS1ABP LOC124903233 LRCOL1 NFE2L3 PCLO PRMT2IP RAB38 UBE2E2
